Gene lists read by software from the paper's tables and supplementary files (Rummagene). Names were converted to human gene symbols, whatever the organism studied; row order is not kept.

Genes (12): RASGRP3, MFSD6, PHF20, SIRT6, ASF1B, SPTBN1, SOX9, RAP1GAP2, CALCR, UBE4B, LRBA, NOP53
Column: ECE3-7-6390.nxml--Human_gene_symbol
Caption: introns, transcribed introns (evidenced by the presence of cDNA in ENSEMBL), and exons of **1**  Protein‐coding thermal adaptation loci in Anolis cybotes populationsGLTSCR2SIRT6PHF20ASF1BDYNC1H1*LRBAMFSD6MROH7/ HEATR8*RAP1GAP2RASGRP3SOX9UBE4BSPTBN1CALCR

Paper: PMC5574798
